Gene lists read by software from the paper's tables and supplementary files (Rummagene). Names were converted to human gene symbols, whatever the organism studied; row order is not kept.

Genes (2062): AARS1, AATF, ABCD3, ABCE1, ABCF1, ABCF2, ABHD16A, ABO, ABT1, ABTB2, ACACA, ACAD11, ACOT9, ACP1, ACSL3, ACSL4, ACSS3, ACTBL2, ACTN1, ADAMTS1, ADAR, ADARB2, ADCY10, ADGRL1, ADRM1, AFG2B, AFG3L2, AFM, AGPAT1, AGPS, AIFM1, AIMP1, AIMP2, AIRIM, AK2, AKAP13, AKAP17A, AKAP8, AKAP8L, AKAP9, ALB, ALDOC, ALYREF, AMDHD2, AMPD1, AMPH, ANAPC16, ANAPC5, ANAPC7, ANKFN1, ANKHD1, ANKIB1, ANKMY1, ANKRD11, ANKRD17, ANKRD18A, ANKRD30B, ANKRD34C, ANKZF1, ANO10, ANO2, ANOS1, ANXA2, AP2A1, AP2B1, AP2M1, AP3D1, AP3S1, APOB, APOBEC3C, APOL5, APP, ARAP3, ARFGAP3, ARG1, ARHGAP20, ARHGAP21, ARHGAP22, ARHGAP29, ARHGEF1, ARHGEF2, ARID1B, ARMCX5, ASCC1, ASCC2, ASCC3, ASPH, ASPM, ASPRV1, ASPSCR1, ASXL2, ATAD3A, ATAD3B, ATAD5, ATG13, ATP1A1, ATP2A2, ATP5F1A, ATP5F1B, ATP5F1C, ATP5F1D, ATP5ME, ATP5MF, ATP5MG, ATP5MK, ATP5PB, ATP5PD, ATP5PF, ATP5PO, ATP6V1A, ATP6V1C1, ATP8A2, ATR, ATXN2, ATXN2L, AURKAIP1, AVEN, AZGP1, B2M, B3GALT6, BACC1, BAG2, BARD1, BAZ1B, BBS5, BCAP31, BCAR1, BCAR3, BCAS2, BCCIP, BCKDHA, BCKDHB, BCKDK, BCLAF1, BGN, BLM, BLMH, BMS1, BOP1, BPIFB3, BPTF, BRAP, BRDT, BRI3BP, BRIX1, BSG, BTF3, BTF3L4, BUD23, BYSL, C10orf67, C11orf98, C18orf21, C19orf53, C19orf84, C1D, C1QBP, C1orf35, C1orf74, C2, C2CD2L, C2orf69, C2orf81, C6orf132, C6orf89, C8orf33, C9orf85, CACTIN, CAD, CALB2, CALML5, CAMSAP2, CANX, CAPRIN1, CAPZB, CASKIN1, CASP12, CASP14, CAT, CAVIN1, CC2D2A, CCAR2, CCDC106, CCDC124, CCDC137, CCDC27, CCDC38, CCDC47, CCDC59, CCDC8, CCDC86, CCDC88A, CCIN, CCL20, CCM2L, CCN2, CCNA2, CCT2, CCT3, CCT4, CCT5, CCT6A, CCT7, CCT8, CD109, CD180, CD2BP2, CDC20B, CDC23, CDC37L1, CDC42, CDC42BPA, CDC50B, CDC5L, CDK12, CDK13, CDK16, CDK5RAP2, CDK5RAP3, CDK9, CDKN2A, CDKN2AIP, CDSN, CEACAM21, CEBPZ, CEL, CELF2, CELSR3, CENPU, CENPV, CEP162, CEP170, CEP250, CEP350, CEP76, CFAP107, CFAP70, CFAP97, CFHR5, CGN, CHAF1A, CHAF1B, CHCHD1, CHCHD2, CHCHD3, CHD3, CHD9, CHERP, CHLSN, CHST11, CHTOP, CIMAP1A, CIRBP, CKAP2, CKAP4, CKAP5, CKMT1A, CLASP2, CLCN1, CLEC17A, CLHC1, CLNS1A, CLPB, CLPTM1L, CLPX, CLTA, CLTC, CLUH, CMAS, CMSS1, CNBP, CNNM1, CNOT3, CNOT4, CNOT9, CNR1, CNTROB, COL14A1, COL1A2, COL28A1, COL4A3, COLEC12, COMT, COPA, COPB2, COPRS, COPS3, CORO1C, COX4I1, COX5A, COX5B, COX6B1, COX7A2, CPS1, CPSF1, CRACDL, CRADD, CREBBP, CRYBG3, CRYZ, CSE1L, CSMD2, CSNK1A1, CSNK1D, CSNK1E, CSNK2A1, CSNK2A2, CSNK2B, CTC1, CTCF, CTNNB1, CTSD, CUL1, CUL7, CUL9, CUX1, CWF19L1, CYB5R3, CYB5R4, CYC1, CYFIP1, CYLC1, CYP2E1, CYP2F1, DAAM1, DACT2, DAP, DAP3, DARS1, DAXX, DBT, DCAF13, DCAF5, DCC, DCD, DCP1A, DDAH2, DDB1, DDOST, DDRGK1, DDX1, DDX10, DDX17, DDX18, DDX20, DDX21, DDX23, DDX24, DDX27, DDX28, DDX31, DDX3X, DDX41, DDX46, DDX47, DDX49, DDX5, DDX50, DDX51, DDX52, DDX54, DDX55, DDX56, DDX6, DECR1, DENND4B, DENND6B, DEPDC1B, DERPC, DGCR8, DGKE, DHX15, DHX29, DHX30, DHX33, DHX36, DHX37, DHX57, DHX8, DHX9, DICER1, DIDO1, DIMT1, DKC1, DLAT, DLD, DLGAP4, DLST, DLX1, DMXL2, DNAAF10, DNAH17, DNAJA1, DNAJA2, DNAJA3, DNAJB1, DNAJC1, DNAJC21, DNASE2B, DOCK2, DPM1, DPY30, DRC3, DRG1, DROSHA, DSC1, DSG1, DSP, DTX3L, DUS3L, DUSP12, DYNC1H1, DYNLL1, EBNA1BP2, ECI2, ECM1, ECT2, EDF1, EEF1A2, EEF1B2, EEF1D, EEF1E1, EEF1G, EEF2, EEFSEC, EFCAB12, EFCAB13, EFTUD2, EHD1, EHHADH, EIF1, EIF1AD, EIF1AX, EIF1B, EIF2A, EIF2AK2, EIF2B1, EIF2B2, EIF2B3, EIF2B4, EIF2B5, EIF2D, EIF2S1, EIF2S2, EIF2S3, EIF3A, EIF3B, EIF3C, EIF3D, EIF3E, EIF3F, EIF3G, EIF3H, EIF3I, EIF3J, EIF3K, EIF3L, EIF3M, EIF4A1, EIF4A2, EIF4B, EIF4E, EIF4E2, EIF4EBP2, EIF4G1, EIF4G2, EIF5B, EIF6, ELAVL1, ELAVL3, ELOA, ELOB, ELOC, EMC1, EMC10, EMC2, EMC4, EMC6, EMC7, EMD, EME1, EMG1, EMSY, ENO1, EPAS1, EPB41, EPB41L2, EPB41L3, EPB41L5, EPHA8, EPHB6, EPRS1, EPSTI1, ERC1, ERCC2, ERCC3, ERH, ERI1, ERLIN2, ESF1, ESPL1, ESPN, ESPNL, ESYT1, ETF1, EVPL, EWSR1, EXO1, EXOSC1, EXOSC10, EXOSC2, EXOSC3, EXOSC4, EXOSC5, EXOSC6, EXOSC7, EXOSC8, EXOSC9, EZR, F11, F5, F8, FAAP20, FABP5, FAF2, FAM120A, FAM120AOS, FAM120C, FAM149B1, FAM186B, FAM32A, FAM3C, FAM47E, FAM76A, FAM76B, FAM89A, FARP1, FARP2, FARSA, FARSB, FASN, FASTKD3, FAU, FBL, FBLL1, FBXL17, FBXO11, FBXO15, FBXO31, FBXO33, FCF1, FCHO2, FEZ2, FGD4, FGF2, FHOD1, FIBCD1, FIP1L1, FIZ1, FKBP11, FKBP15, FKBP8, FLG, FLG2, FLNA, FLNC, FMNL1, FMNL3, FMO4, FMR1, FOCAD, FOXK2, FREM2, FRG1, FRMPD2, FSAF1, FTHL17, FTSJ1, FTSJ3, FUBP3, FUS, FXR1, FXR2, FYCO1, G3BP1, G3BP2, GABRE, GADD45GIP1, GALNT8, GAPDH, GAPDHS, GAR1, GARNL3, GAS2L1, GCN1, GCSH, GEMIN5, GEMIN6, GEMIN8, GFM2, GGCT, GIGYF2, GIMAP4, GIMAP7, GLE1, GLG1, GLI3, GLRX, GLUD1, GLYATL3, GLYR1, GNB1, GNB2, GNG5, GNL1, GNL2, GNL3, GNL3L, GNPAT, GOLGA2, GPAT3, GPATCH1, GPATCH4, GPRASP3, GPRIN3, GRIPAP1, GRSF1, GRWD1, GSDMA, GSPT2, GTF2B, GTF2I, GTF3C1, GTF3C2, GTF3C3, GTF3C4, GTF3C5, GTPBP10, GTPBP4, GTPBP6, GTSE1, GUCY1B1, GUCY2F, GZF1, H1-0, H1-10, H1-2, H1-4, H1-5, H2AC21, H2BC5, H3-3A, HABP4, HACD3, HADHA, HADHB, HAGH, HAL, HAPLN1, HAS1, HAUS3, HAX1, HBA1, HCFC1, HDLBP, HERC2, HERC5, HGH1, HGS, HHIPL1, HIVEP2, HJURP, HKDC1, HMCN1, HMGA1, HMGN2, HMGN3, HMGN4, HMMR, HMOX2, HMX3, HNRNPA0, HNRNPA1, HNRNPA2B1, HNRNPA3, HNRNPAB, HNRNPC, HNRNPD, HNRNPDL, HNRNPF, HNRNPH1, HNRNPH2, HNRNPH3, HNRNPK, HNRNPL, HNRNPM, HNRNPR, HNRNPU, HNRNPUL1, HNRNPUL2, HOXA5, HP1BP3, HPS6, HPSE, HRNR, HS2ST1, HSD17B10, HSD17B12, HSP90AA1, HSP90AB1, HSPA12A, HSPA5, HSPA8, HSPA9, HSPB1, HSPD1, HSPE1, HUWE1, IARS1, IBTK, ICE1, IFI44L, IFIT5, IFNE, IFRD1, IFRD2, IFT52, IGF2BP1, IGF2BP2, IGF2BP3, IGHMBP2, IKBIP, IKBKG, IL36G, ILDR2, ILF2, ILF3, IMMT, IMP3, INHBA, INPP5D, INPP5J, INTS3, IPO5, IPO7, IQCB1, IQGAP1, IRS4, ISG20L2, ITGA3, ITGB1, ITIH4, ITPRID2, ITPRIPL2, IVNS1ABP, JCHAIN, JPH1, JSRP1, JUP, KANSL1L, KANSL3, KARS1, KBTBD7, KCTD4, KDM1B, KEAP1, KGD4, KHSRP, KIAA1217, KIAA1549, KIF18A, KIF21B, KIF23, KIF2A, KIFC1, KLF16, KLF9, KLHL30, KLK7, KMT2E, KNOP1, KPLCE, KPNA2, KPNA3, KPNA4, KPNB1, KPRP, KRABD5, KRI1, KRR1, KRT1, KRT10, KRT13, KRT14, KRT16, KRT17, KRT18, KRT2, KRT23, KRT28, KRT3, KRT4, KRT5, KRT6A, KRT6B, KRT74, KRT76, KRT77, KRT78, KRT80, KRT84, KRT85, KRT9, KRTAP19-5, KTN1, LACTB, LAG3, LAMB2, LAMP1, LARP1, LARP1B, LARP4, LARP4B, LARP7, LARS1, LAS1L, LBR, LDHC, LEMD3, LENG8, LETM1, LGALS3BP, LGALS7, LIG3, LIN28B, LINGO1, LLGL1, LLPH, LMAN1, LMBRD1, LMCD1, LORICRIN, LRBA, LRP1, LRPPRC, LRRC27, LRRC47, LRRC59, LRRC63, LRRC8A, LRRC8C, LRRC8D, LRRC8E, LRRCC1, LRRFIP2, LRRIQ3, LRRN1, LSG1, LSM11, LSM12, LSM14A, LSM14B, LSM3, LSM4, LTF, LTN1, LTV1, LUC7L, LYAR, LYZ, MACF1, MACO1, MACROH2A1, MAGED2, MAGI3, MAGT1, MAK16, MALRD1, MALT1, MANF, MAP1B, MAP1S, MAP3K20, MAP4, MAP4K4, MAP7, MAP7D1, MAP7D3, MARCKSL1, MARK2, MARK3, MARS1, MAST2, MAST3, MAT2A, MATN2, MATR3, MAZ, MCAT, MCC, MCCC1, MCCC2, MCF2L, MCF2L2, MCM3AP, MCM4, MCMBP, MCRIP1, MCRIP2, MDC1, MDK, MDN1, ME1, MED22, MED24, MELK, MEPCE, METAP1, METAP2, METTL16, METTL17, MGAM2, MIA3, MICU1, MICU2, MIDN, MIF, MINK1, MKI67, MKRN1, MLLT11, MMGT1, MMP17, MMRN1, MNAT1, MOGS, MORC2, MORF4L2, MOSPD2, MOV10, MPEG1, MPG, MPHOSPH10, MPHOSPH6, MPP3, MPZ, MRFAP1, MRM1, MRM3, MRPL10, MRPL11, MRPL12, MRPL13, MRPL14, MRPL15, MRPL17, MRPL18, MRPL19, MRPL2, MRPL20, MRPL21, MRPL22, MRPL23, MRPL24, MRPL27, MRPL28, MRPL3, MRPL34, MRPL35, MRPL36, MRPL37, MRPL38, MRPL39, MRPL4, MRPL40, MRPL41, MRPL42, MRPL43, MRPL44, MRPL45, MRPL46, MRPL47, MRPL48, MRPL49, MRPL51, MRPL53, MRPL55, MRPL57, MRPL58, MRPS10, MRPS11, MRPS12, MRPS14, MRPS15, MRPS16, MRPS17, MRPS18A, MRPS18B, MRPS18C, MRPS2, MRPS21, MRPS22, MRPS23, MRPS24, MRPS25, MRPS26, MRPS27, MRPS28, MRPS30, MRPS31, MRPS33, MRPS34, MRPS35, MRPS5, MRPS6, MRPS7, MRPS9, MRS2, MRTO4, MSH6, MSI2, MT-ATP8, MT-CO2, MTCL1, MTDH, MTERF2, MTERF3, MTF2, MTHFD1, MTHFD1L, MTHFD2, MTHFSD, MTMR1, MTMR14, MTMR8, MTOR, MTPAP, MTREX, MTRFR, MUC12, MUC16, MUS81, MXRA5, MYBBP1A, MYCBP, MYH9, MYL6, MYO19, MYO1A, MYO1B, MYO1C, MYO1D, MYO5A, MYO6, MYO9B, MYPN, NAIP, NALCN, NAP1L1, NAP1L4, NAT10, NBEAL2, NCAPD2, NCAPD3, NCBP1, NCBP2, NCCRP1, NCKAP1, NCLN, NDUFA5, NDUFAF2, NDUFB10, NDUFB11, NDUFS1, NDUFS3, NDUFS6, NDUFS8, NDUFV1, NEB, NEBL, NEDD4, NEDD8, NEK1, NEK10, NEK3, NEMF, NET1, NETO1, NEURL4, NEXN, NFX1, NFXL1, NGDN, NHP2, NHSL3, NIFK, NINL, NIP7, NKAPD1, NKIRAS1, NKRF, NLE1, NLRP1, NLRP11, NLRP7, NMD3, NME8, NMNAT1, NMT1, NNT, NOA1, NOB1, NOC2L, NOC3L, NOC4L, NOL10, NOL12, NOL6, NOL7, NOL9, NOLC1, NOM1, NONO, NOP10, NOP14, NOP16, NOP2, NOP53, NOP56, NOP58, NOP9, NOX1, NPLOC4, NPM1, NPM3, NRAP, NRIP1, NRP1, NSA2, NSUN2, NSUN4, NSUN5, NTN3, NUCLEOLIN, NUDT19, NUFIP1, NUFIP2, NUMA1, NUMB, NUP42, NUSAP1, NVL, NXF1, OBSL1, OGDH, OGDHL, OR10W1, OR4M2, OR4N4, OR51E2, OSBPL10, OSTC, OTOA, OTUD6B, OVCH1, OXR1, PA2G4, PABPC1, PABPC4, PABPN1, PACSIN3, PAF1, PAK1IP1, PAM16, PAN3, PARD3, PARN, PARP1, PARP2, PARP4, PATL1, PATZ1, PBDC1, PBX4, PBXIP1, PC, PCBP1, PCBP2, PCCA, PCCB, PCK2, PCMT1, PCNA, PCNT, PCNX1, PCNX2, PDAP1, PDCD11, PDCD2, PDCD2L, PDCD4, PDE1C, PDE4DIP, PDHA1, PDHB, PDIA6, PDILT, PDS5A, PDS5B, PEAK1, PECR, PEG10, PELP1, PES1, PFDN1, PFDN2, PFDN6, PFKFB3, PGAM5, PGRMC1, PGRMC2, PHAX, PHB1, PHB2, PHF10, PHF5A, PHF6, PHF8, PHGDH, PHYHIP, PI4K2A, PIGR, PIGZ, PILRA, PINX1, PIP, PIP4K2A, PIP5K1A, PIP5K1C, PITPNM1, PKM, PKP1, PLCG2, PLEC, PLEKHA5, PLEKHA6, PLEKHA8, PLEKHB1, PLIN1, PLOD1, PLRG1, PLXNC1, PNO1, POF1B, POLDIP2, POLDIP3, POLR1A, POLR1B, POLR1C, POLR1D, POLR1E, POLR1F, POLR1G, POLR1H, POLR2A, POLR2E, POLR2K, POLR2L, POLR3A, POLR3E, POLRMT, POP1, POP4, POP5, POP7, POU2F1, PPAN, PPAT, PPIA, PPID, PPIH, PPL, PPP1CC, PPP1R13B, PPP1R7, PPP2R1A, PPP2R2D, PPP4R4, PRADC1, PRB3, PRC1, PRDX1, PREB, PRICKLE4, PRKDC, PRKRA, PRMT3, PRMT5, PROX2, PRP4K, PRPF19, PRPF3, PRPF31, PRPF4, PRPF40A, PRPF6, PRPF8, PRR11, PRR33, PRR36, PRRC2A, PRRC2B, PRRC2C, PRSS3, PSAT1, PSMA1, PSMA2, PSMA3, PSMA4, PSMA5, PSMA6, PSMA7, PSMB1, PSMB2, PSMB4, PSMB5, PSMB6, PSMB7, PSMC1, PSMC2, PSMC3, PSMC4, PSMC5, PSMC6, PSMD1, PSMD11, PSMD13, PSMD2, PSMD3, PSMD4, PSME3IP1, PSRC1, PTBP1, PTBP3, PTCD3, PTDSS1, PTPRT, PTRH2, PUF60, PUM1, PUM3, PURA, PURB, PUS1, PUSL1, PWP1, PWP2, PYCR2, PYM1, QARS1, QTRT2, R3HDM4, RAB10, RAB11FIP1, RAB14, RAB1A, RAB5C, RAB7A, RAB8A, RACGAP1, RACK1, RAD23B, RAD50, RAE1, RAG1, RAN, RANBP6, RANGAP1, RARS1, RASD1, RBBP4, RBBP6, RBBP7, RBIS, RBM10, RBM14, RBM17, RBM19, RBM25, RBM27, RBM28, RBM33, RBM34, RBM39, RBM4, RBM42, RBM43, RBM48, RBM4B, RBMS1, RBMX, RCL1, RECQL, RECQL4, REEP2, REPIN1, REPS1, RESF1, REV1, REV3L, REXO4, RFC1, RFC2, RFC3, RFC4, RFC5, RGS22, RIC3, RIF1, RIMS4, RIOK1, RIOK2, RIOK3, RIOX1, RIOX2, RMP64, RNF10, RNF2, RNMT, RNPC3, RO60, ROBO1, ROCK1, RPA1, RPA2, RPA3, RPAP3, RPF2, RPGRIP1L, RPL10, RPL10A, RPL10L, RPL11, RPL12, RPL13, RPL13A, RPL14, RPL15, RPL17, RPL18, RPL18A, RPL19, RPL21, RPL22, RPL22L1, RPL23, RPL23A, RPL24, RPL26, RPL26L1, RPL27, RPL27A, RPL28, RPL29, RPL3, RPL30, RPL31, RPL32, RPL34, RPL35, RPL35A, RPL36, RPL36A, RPL36AL, RPL37, RPL37A, RPL38, RPL4, RPL5, RPL6, RPL7, RPL7A, RPL7L1, RPL8, RPL9, RPLP0, RPLP1, RPLP2, RPN1, RPN2, RPP14, RPP25L, RPP30, RPP38, RPP40, RPS10, RPS11, RPS12, RPS13, RPS14, RPS15, RPS15A, RPS16, RPS17, RPS18, RPS19, RPS19BP1, RPS2, RPS20, RPS21, RPS23, RPS24, RPS25, RPS26, RPS27, RPS27A, RPS27L, RPS28, RPS29, RPS3, RPS3A, RPS4X, RPS4Y1, RPS5, RPS6, RPS7, RPS8, RPS9, RPSA, RPTOR, RPUSD3, RRBP1, RRP1, RRP12, RRP15, RRP1B, RRP36, RRP7A, RRP8, RRP9, RRS1, RSBN1, RSBN1L, RSL1D1, RSL24D1, RSPH14, RSPO2, RTCB, RTRAF, RUFY4, RUSC1, RUVBL1, RUVBL2, S100A14, S100A7, S100A8, S100A9, SACK1C, SACS, SAE1, SAMD4B, SAMHD1, SART1, SART3, SBDS, SBF1, SBNO1, SBSN, SCAF11, SCAMP1, SCAMP3, SCAND3, SCN11A, SCN5A, SCN9A, SCNM1, SDAD1, SDHA, SDHB, SEC13, SEC14L1, SEC16A, SEC22B, SEC23IP, SEC61A1, SEC61B, SEC61G, SEC62, SEMG1, SENP3, SENP5, SEPTIN8, SERBP1, SERPINB12, SERPINB3, SERPINH1, SET, SETD5, SETX, SF3A1, SF3A2, SF3A3, SF3B2, SF3B3, SFPQ, SFXN1, SGO1, SGPL1, SGTA, SH3GLB2, SHMT2, SHROOM3, SIAH1, SIGLEC8, SIM2, SIN3A, SINHCAF, SIPA1L3, SIRT7, SKIC2, SKIC3, SKIC8, SKIDA1, SKP1, SLAIN2, SLC17A4, SLC1A3, SLC1A5, SLC22A10, SLC22A23, SLC25A1, SLC25A10, SLC25A13, SLC25A23, SLC25A3, SLC25A5, SLC25A6, SLC2A12, SLC30A3, SLC3A2, SLC4A4, SLIRP, SLIT2, SLURP1, SLX9, SMARCC1, SMARCD2, SMC1A, SMC2, SMC3, SMC4, SMCHD1, SMDT1, SMN1, SNAP23, SNAPC1, SNCA, SND1, SNRNP200, SNRNP40, SNRNP70, SNRPA1, SNRPB2, SNRPD1, SNRPD2, SNRPD3, SNRPE, SNRPF, SNU13, SNX2, SON, SORBS2, SOX3, SOX5, SP9, SPAG9, SPATA13, SPATA2, SPATS2, SPATS2L, SPOUT1, SPSB3, SPTAN1, SPTBN1, SPTBN2, SPTY2D1, SQSTM1, SRBD1, SREBF1, SRGN, SRP14, SRP19, SRP54, SRP68, SRP72, SRP9, SRPK1, SRPK2, SRPRA, SRPRB, SRPX, SRRM1, SRRM2, SRRT, SRSF1, SRSF10, SRSF11, SRSF3, SRSF4, SRSF5, SRSF6, SRSF7, SRSF9, SS18L2, SSB, SSBP1, SSR1, SSR3, SSR4, SSRP1, ST6GALNAC3, ST7, STAG2, STATH, STAU1, STAU2, STIP1, STOML2, STPG1, STRAP, STRBP, STT3A, STT3B, STUB1, STX7, SUGP2, SULF2, SUPT16H, SUPT6H, SUPV3L1, SURF6, SWT1, SYCP3, SYK, SYNCRIP, SYNE1, SYNJ2BP, SYTL4, TAF10, TAF8, TANGO6, TAOK1, TARBP2, TARDBP, TAS2R1, TASP1, TATDN2, TAX1BP1, TBC1D10B, TBC1D23, TBC1D4, TBCC, TBCD, TBL2, TBL3, TBR1, TCEANC2, TCERG1, TCF25, TCHH, TCOF1, TCP1, TDRD3, TDRP, TEC, TECR, TEDC1, TEDC2, TENT4B, TESPA1, TEX10, TFAM, TFAP2D, TFB1M, TFRC, TGM1, TGM3, THADA, THAP11, THAP4, THOC3, THOC6, THRA, THRAP3, TIMM13, TIMM50, TINF2, TJP1, TK1, TKT, TLX1, TMA16, TMCC2, TMCO1, TMED10, TMED9, TMEM106C, TMEM109, TMEM131, TMEM132A, TMEM135, TMEM160, TMEM200B, TMEM214, TMEM271, TMPO, TMPRSS15, TMX2, TNIK, TOE1, TOMM20, TOMM34, TOP1, TOP2A, TOP2B, TOR1AIP1, TP53, TP53INP2, TPD52, TPI1, TPR, TPX2, TRA2B, TRAM1, TRAP1, TRIM26, TRIM28, TRIM33, TRIM56, TRIM71, TRIML2, TRIP12, TRIP4, TRIQK, TRMT1, TRMT112, TRMT1L, TRMT2A, TRMT6, TRMT61A, TRPM4, TRPT1, TSGA10IP, TSHZ2, TSLIG3A, TSLIG3B, TSPAN10, TSPAN3, TSPYL1, TSR1, TSR3, TTC13, TTC16, TTLL5, TTLL7, TTN, TTYH1, TUBA1C, TUBB, TUBB4A, TUBB4B, TUBGCP5, TULP2, TUT7, TWNK, TXN, TXNDC16, TXNDC2, TYK2, TYRO3, TYW5, U2SURP, UBA52, UBAP2L, UBE2O, UBLCP1, UBR4, UBR5, UFL1, UFSP1, UHRF1, UNC45A, UPF1, UPF3A, UPF3B, UQCC3, UQCRC1, UQCRC2, URB1, URB2, URI1, USP10, USP11, USP16, USP34, USP36, USP39, USP40, UTP11, UTP14A, UTP14C, UTP18, UTP20, UTP23, VAC14, VAMP3, VAPA, VAPB, VARS1, VAT1, VBP1, VCP, VDAC1, VDAC2, VDAC3, VIM, VMO1, VPS13B, VPS13D, WASL, WDFY3, WDR11, WDR12, WDR17, WDR18, WDR3, WDR36, WDR46, WDR5, WDR6, WDR7, WDR77, WDR82, WDR87, WDR90, WDR91, WHAMM, WIZ, WSB1, WWC2, WWP1, XIRP2, XKR5, XPOT, XRCC1, XRCC5, XRCC6, XRN1, XRN2, XTBD1, YARS1, YBEY, YBX1, YBX3, YME1L1, YTHDC1, YTHDC2, YTHDF1, YTHDF2, YTHDF3, YWHAB, YWHAE, YWHAG, YWHAH, YWHAQ, YWHAZ, ZBTB11, ZBTB21, ZBTB35, ZBTB6, ZC3H10, ZC3H15, ZC3H3, ZC3H4, ZC3H7A, ZC3HAV1, ZCCHC10, ZCCHC17, ZCCHC3, ZCCHC4, ZCCHC7, ZCCHC8, ZCCHC9, ZFAND4, ZFAT, ZFC3H1, ZFHX3, ZFP2, ZFP64, ZFP69, ZFP91, ZFPL1, ZFR, ZFYVE26, ZFYVE9, ZKSCAN1, ZKSCAN8, ZMYM2, ZMYM6, ZMYND12, ZNF107, ZNF146, ZNF232, ZNF234, ZNF275, ZNF277, ZNF281, ZNF316, ZNF326, ZNF346, ZNF358, ZNF407, ZNF420, ZNF425, ZNF433, ZNF443, ZNF460, ZNF462, ZNF469, ZNF48, ZNF483, ZNF568, ZNF574, ZNF577, ZNF579, ZNF593, ZNF598, ZNF619, ZNF622, ZNF629, ZNF638, ZNF668, ZNF672, ZNF689, ZNF69, ZNF711, ZNF768, ZNF770, ZNF771, ZNF787, ZNF8, ZNF800, ZNF839, ZNF845, ZNF865, ZNHIT3, ZNRD2, ZSCAN12, ZSCAN5A, ZSWIM5, ZW10, ZZEF1
Column: elife-70560-supp1.xlsx-S2-1_Identified_Proteins-Gene_Name
Caption: individual proteins are labeled. Data before and after normalization and filtering are shown in **Supplementary file 1**  Proteomic analysis of the interactome of WT and non-cleavable FUBI-eS30-StHA.(S2-1) Spectral counts and SAINT Bayesian false discovery rates (BFDRs) of proteins identified in affinity purification mass spectrometry experiments of HASt-GFP (GFP), FUBI-eS30-StHA wild-type (WT), G73,74A (AA) or G74V (GV) performed in three independent biological replicates. (S2-2) Spectral counts of the confidently identified interactors with a BFDR < 0.01 for at least one bait were normalized to protein length (per 1000 amino acids, UniProt database) after addition of a pseudocount of 0.1. The average spectral counts identified on the individual (AA, GV) and combined (mut) non-cleavable mutants compared to WT FUBI-eS30-StHA were determined as a log2 fold change (log2FC). The enrichment of interactors on mut vs. WT was tested by ANOVA (p value and adjusted p values using FDR correction). Significantly enriched interactors (|log2FC| > one with an adjusted p value < 0.05) were categorized as deubiquitinase (DUB), 40S ribosome biogenesis factor (RBF), 60S RBF, ribosome-associated, or other enriched interactor

Genes (606): AATF, ABCE1, ABCF1, ABCF2, ABT1, ACOT9, ADAMTS1, ADAR, AFG3L2, AIMP1, AIMP2, ALYREF, ANKRD17, ARHGEF2, ASCC2, ASCC3, ASPH, ATAD3A, ATAD3B, ATP5PD, ATP5PO, ATXN2, AVEN, BCAP31, BLM, BMS1, BOP1, BRIX1, BTF3, BUD23, BYSL, C19orf53, C1QBP, C1orf35, CANX, CAPRIN1, CCAR2, CCDC124, CCDC137, CCDC47, CCDC59, CCDC86, CCT5, CCT7, CD2BP2, CDC42BPA, CDC5L, CENPU, CEP170, CHLSN, CIRBP, CKAP4, CKAP5, CLNS1A, CMAS, CMSS1, COL14A1, COX5A, CSNK1A1, CSNK1D, CSNK1E, CSNK2A2, DAP3, DARS1, DDOST, DDRGK1, DDX1, DDX10, DDX17, DDX18, DDX20, DDX21, DDX23, DDX24, DDX27, DDX28, DDX31, DDX47, DDX5, DDX50, DDX51, DDX52, DDX54, DDX55, DDX56, DGCR8, DHX15, DHX29, DHX30, DHX36, DHX37, DHX57, DHX9, DIMT1, DKC1, DNAJA1, DNAJA3, DNAJC21, DPY30, DRG1, DUSP12, EBNA1BP2, ECT2, EDF1, EEF1B2, EEF1D, EEF1E1, EEF1G, EEF2, EEFSEC, EFTUD2, EIF2AK2, EIF2B1, EIF2B2, EIF2B3, EIF2B4, EIF2B5, EIF2D, EIF2S1, EIF2S2, EIF2S3, EIF3A, EIF3B, EIF3C, EIF3D, EIF3E, EIF3F, EIF3G, EIF3H, EIF3I, EIF3J, EIF3K, EIF3L, EIF3M, EIF4G1, EIF4G2, EIF5B, EIF6, ELAVL1, EMG1, EPB41L5, EPRS1, ERI1, EXOSC1, EXOSC10, EXOSC2, EXOSC3, EXOSC4, EXOSC5, EXOSC6, EXOSC7, EXOSC8, EXOSC9, FAM120A, FARSA, FARSB, FAU, FBL, FHOD1, FKBP11, FMR1, FTSJ3, G3BP1, G3BP2, GAR1, GIGYF2, GNL1, GNL2, GNL3, GNL3L, GPATCH4, GRSF1, GRWD1, GTF3C1, GTF3C4, GTPBP4, H1-10, H4C9, HACD3, HADHA, HCFC1, HDLBP, HERC5, HMX3, HNRNPA0, HNRNPA1, HNRNPA3, HNRNPAB, HNRNPC, HNRNPD, HNRNPDL, HNRNPF, HNRNPH1, HNRNPK, HNRNPL, HNRNPM, HNRNPR, HNRNPU, HNRNPUL1, HNRNPUL2, HP1BP3, HSPA9, IARS1, IFRD1, IFRD2, IGF2BP1, IGF2BP2, IGF2BP3, IGHMBP2, ILF2, ILF3, IPO5, IRS4, KARS1, KIF2A, KIFC1, KNOP1, KPNA2, KPNA3, KPNA4, KPNB1, KRI1, KRR1, KTN1, LARP1, LARP4, LARP4B, LARP7, LARS1, LAS1L, LBR, LIN28B, LRRC47, LRRC59, LRRC8A, LSG1, LSM14B, LTV1, LYAR, MAP1B, MAP4, MAP7, MAP7D1, MATR3, MAZ, METAP1, MKI67, MOGS, MORF4L2, MOV10, MRM3, MRPL10, MRPL11, MRPL12, MRPL15, MRPL22, MRPL23, MRPL27, MRPL28, MRPL3, MRPL41, MRPL46, MRPL47, MRPS14, MRPS16, MRPS17, MRPS23, MRPS25, MRPS26, MRPS27, MRPS28, MRPS30, MRPS31, MRPS34, MRPS35, MRPS9, MRTO4, MTDH, MTHFD1, MTPAP, MTREX, MYBBP1A, MYO5A, NAP1L1, NAP1L4, NAT10, NCBP1, NCLN, NEMF, NFXL1, NGDN, NHP2, NIFK, NIP7, NKRF, NMD3, NMNAT1, NOA1, NOB1, NOC3L, NOC4L, NOL10, NOL12, NOL6, NOL7, NOL9, NOP14, NOP16, NOP2, NOP53, NOP56, NOP9, NPM1, NPM3, NSA2, NSUN2, NSUN4, NSUN5, NUCLEOLIN, NUFIP2, NUP42, NUSAP1, NVL, OTUD6B, PA2G4, PABPC1, PABPC4, PAK1IP1, PAM16, PARN, PARP1, PCBP1, PCBP2, PCCA, PCCB, PDAP1, PDCD11, PDCD2L, PDCD4, PELP1, PES1, PGAM5, PGRMC1, PHB1, PHB2, PHF10, PHF6, PHGDH, PLRG1, PNO1, POLR1A, POLR1B, POLR1C, POLR1E, POLR1G, POLRMT, POP1, PPAN, PRC1, PRKDC, PRKRA, PRMT5, PRPF19, PRPF3, PRPF4, PRPF6, PRPF8, PRRC2A, PRRC2B, PRRC2C, PTBP1, PTCD3, PTRH2, PUM3, PURA, PWP1, PWP2, PYM1, R3HDM4, RACK1, RARS1, RBM10, RBM14, RBM19, RBM28, RBM34, RBM4, RBM42, RECQL4, REXO4, RFC1, RFC2, RFC3, RFC4, RFC5, RIOK1, RIOK2, RIOK3, RIOX1, RPF2, RPL10, RPL10A, RPL11, RPL12, RPL13, RPL13A, RPL14, RPL15, RPL17, RPL18, RPL18A, RPL19, RPL21, RPL22, RPL23, RPL23A, RPL24, RPL26, RPL26L1, RPL27, RPL27A, RPL28, RPL29, RPL3, RPL30, RPL31, RPL32, RPL34, RPL35, RPL35A, RPL36, RPL36A, RPL37, RPL37A, RPL38, RPL4, RPL5, RPL6, RPL7, RPL7A, RPL8, RPL9, RPLP0, RPLP1, RPLP2, RPN1, RPN2, RPS10, RPS11, RPS12, RPS13, RPS14, RPS15, RPS15A, RPS16, RPS17, RPS18, RPS19, RPS2, RPS20, RPS21, RPS23, RPS24, RPS25, RPS26, RPS27, RPS27A, RPS27L, RPS28, RPS29, RPS3, RPS3A, RPS4X, RPS5, RPS6, RPS7, RPS8, RPS9, RPSA, RPUSD3, RRBP1, RRP1, RRP12, RRP15, RRP1B, RRP7A, RRP8, RRS1, RSBN1, RSBN1L, RSL1D1, RSL24D1, RTCB, RTRAF, RUVBL1, SART1, SBDS, SBF1, SDAD1, SDHA, SERBP1, SFPQ, SGPL1, SKIC2, SKIC3, SKIC8, SLC1A5, SLC25A3, SLC25A5, SLX9, SND1, SNRNP200, SNRPA1, SNRPB2, SNRPD3, SNU13, SON, SPATS2, SPATS2L, SPOUT1, SRP14, SRP19, SRP54, SRP68, SRP72, SRP9, SRPK1, SRPK2, SRPRA, SRPRB, SRSF3, SRSF4, SRSF5, SRSF6, SRSF7, SSB, SSR4, STAU1, STAU2, STRBP, SUPV3L1, SURF6, SYNCRIP, TBC1D10B, TBL2, TBL3, TCF25, TCOF1, TFAM, TFB1M, TIMM50, TMA16, TOE1, TOP1, TP53, TRIP4, TRMT112, TRMT1L, TRMT2A, TRMT6, TRMT61A, TRPT1, TSLIG3A, TSPYL1, TSR1, TUT7, UBA52, UFL1, UPF1, USP10, USP16, USP36, UTP14A, UTP18, UTP20, VAPA, VAPB, VDAC1, WDR18, WDR3, WDR36, WDR6, WDR77, XRCC5, XRCC6, XRN2, YBX1, YBX3, YME1L1, YTHDC2, YTHDF2, ZC3H15, ZC3HAV1, ZCCHC3, ZFC3H1, ZFR, ZNF277, ZNF326, ZNF48, ZNF593, ZNF598, ZNF622, ZNF638, ZNF668, ZNF771, ZNF787
Column: elife-70560-supp1.xlsx-S2-2_mut_vs_WT_norm-Gene_Name

Paper: PMC8354635
